Source: Rummagene, which extracts columns of genes from supplementary tables. Genes are given as human symbols even where the study used another organism, and not in the table's order.

Genes (372): OAS3, RYR2, KIF20A, CCNB2, HLA-DPB1, H3C13, ICAM1, CREB3L3, IL4I1, ARHGEF26, PRDX1, CCL22, CKMT2, CIP2A, ENTPD1, TAP1, MEGF6, DUSP10, STRIP2, SKA3, KIF15, PRR11, MYL6B, C9orf72, COX5A, PHLDA1, PLAAT3, RAB37, HIC1, MTHFD2, LTA, H3C11, JUNB, H3C8, HLA-DOA, CRLF2, IL18R1, LAP3, GALM, MPST, NCAPG, NEK2, RHOC, ZC4H2, ECT2, NCAPG2, TIMELESS, CCR5, MYBL2, ITPRIPL2, MRC2, SAMD9L, RASA4, SYT11, HLA-DRB5, C12orf75, NIBAN1, GPR15, DBI, CISH, INAVA, LGALS9, CHEK1, GK, MCM2, KIF11, BUB1, RYR1, CDC25A, UCK2, CDCA8, H3C3, TUBB4B, ATG4A, ESCO2, HLA-DQA2, TFRC, CD83, IRF4, SNRPG, KIF2C, PARVB, FAS, SHCBP1, H3C7, BCAT1, DAPK1, HAVCR2, SOX4, RRM2, H2AC17, TRIM21, HYAL3, TRIM69, CHST3, CD38, AURKB, HLA-DRA, SMAD7, CENPE, PRC1, CD74, RSAD2, COL9A2, H3C10, WEE1, CORO1C, SQOR, UBE2L6, HLA-DQB1, LIF, UBE2T, LMNB1, CCNB1, VDR, RALB, SRGAP3, GBP2, ASB2, CYP1B1, TRIB1, AKAP6, GALNT6, CCL17, HLA-DMA, UBE2C, H2BC14, HMMR, ITGA1, FAM111B, RNF207, H2AC7, RASGRP3, IL17RB, BATF, ANXA2, CSF1, ARHGAP31, POLQ, CIT, RBBP8, MYB, TNFRSF1B, BHLHE40, EZH2, KIF23, H1-5, E2F8, GLB1, NEIL3, DHCR24, EBI3, ADAM23, TAGLN2, CENPF, PSMB8, ADAM19, CIITA, RMI2, ATP5ME, VDAC1, CDC20, YWHAH, GBP4, H2AC16, PDCD1, FEN1, NUSAP1, ASF1B, KRT73, H3C12, H3C2, PRH2, KIFC1, B4GALT5, MCM10, PAQR4, AHI1, TNFSF4, ASPM, H4C8, KNL1, TUBB, PSMB9, SLC10A1, GINS2, BACC1, SLC1A4, TOP2A, PKMYT1, GBP5, CDC6, SMC2, MKI67, NCF4, CD79B, UNG, IL2RB, DTL, A4GALT, H2BC9, CCR2, WARS1, BIRC5, ADPRM, PPP1CA, NTRK2, ABCC2, PDE7B, FDPS, SEC61B, IL9R, HELLS, E2F1, EBP, MYO1G, H2BC18, CDC45, RDH10, HMGB3, SLC27A2, BMF, BUB1B, GBP1, ANLN, RACGAP1, SQLE, CD79A, TNFAIP2, ACTG1, CABLES1, CENPU, TPM4, TSPAN5, H2AX, KIF14, RALGPS2, CCR8, KLF10, TXN, HLA-DPA1, OAS1, ESPL1, NDC80, ZWINT, C17orf107, TK1, KIF18B, ANKRD33B, TPX2, STX11, AURKA, CHDH, PCLAF, ACTB, SDC4, FANCI, CASP3, UHRF1, TEC, ANXA5, KPNA2, TNFRSF11A, H2BC13, E2F2, IFI44L, HLA-DQA1, ATP8B4, TUBA1C, GTSE1, CEP55, ORAI2, ALS2CL, SLCO4A1, APOBEC3C, CCR4, SAE1, SULT1B1, H2BC11, DEPDC1B, CAPG, GPR68, HLA-DRB1, PTPN7, TTK, DUSP4, PLK4, CD70, SNX10, ORC1, BCL2L1, LMNA, ARSD, RAD51AP1, SCML1, ARHGAP11A, UBL7, LGALS1, DIAPH3, EGR2, STIL, EXO1, CTSL, PTGIR, IL2RA, IQGAP3, STAT1, CDK1, MYO1E, CTNNA1, LIMK1, RGS3, JAKMIP1, LIMA1, ACAA2, SMS, FBXO6, PRDX5, IL32, PCNA, TTC16, GNG4, EPSTI1, DAPP1, TMIE, TICRR, EDAR, CKAP2L, APOBEC3G, GNA15, PTTG1, IFIT3, FAH, MCM4, TNFRSF4, DLGAP5, KIF4A, CDCA7, IL13, GRTP1, KRT72, SKA1, AHRR, H2BC17, GAB2, LMNB2, SORBS3, STMN1, EGLN3, BRCA1, KBTBD11, CDCA5, COTL1, GPX1, DEPDC1, CD109, IL12RB1, SLC43A3, AK5, TOMM40L, SPC25, CLSPN, CLIC1, HJURP, ARPC1B, SCD, CD82, SLC25A20, CPOX, LMTK3, GZMA, MAPK11
Column: Table_3.xls-Hoja1-GeneSymbol
Caption: oxydases, oxygenases, transferases and many other metabolic mediators. The whole list is shown in **Supplementary Table 3**  Up and down-modulated genes in vitD3-Tcell compared to mDC-Tcell  Click here for additional data file

Genes (49): CCNB2, BIRC5, RYR2, ATP8B4, TK1, INAVA, MYBL2, GNG4, HLA-DQA1, CEP55, EBI3, KIF18B, HLA-DQA2, CCL17, H3C12, H3C8, PRR11, SKA1, CCL22, PKMYT1, CYP1B1, H3C7, KIF4A, AURKB, PCLAF, CKAP2L, DTL, UBE2C, ESCO2, RAD51AP1, KIFC1, LIF, KIF15, E2F8, CHST3, SPC25, CDK1, MCM10, CREB3L3, CDCA8, HLA-DRB5, NEK2, CDC25A, ASB2, DEPDC1, RRM2, H3C3, FAM111B, HMMR
Column: Table_3.xls-Hoja3-IL13

Paper: PMC7856150
